Paper: PMC11436353
Source: Rummagene, which extracts columns of genes from supplementary tables. Genes are given as human symbols even where the study used another organism, and not in the table's order.

Column: 41375_2024_2387_MOESM7_ESM.xlsx-Supplementary_Table_3-Supplementary_Table_3_-_DEGs_in_AML_T_cells_vs_HD
Genes (555): AAGAB, AASDH, ABRAXAS2, ACOT11, ACTR2, ADGRE2, ADGRG1, ADPRH, ADPRM, AFMID, AGA, AKR1C3, ALG14, ALG5, ANAPC10, ANAPC11, ANAPC13, ANKRD35, ANPEP, ANXA4, APOBEC3H, APOM, APOO, ARHGAP11B, ARHGAP18, ARL1, ARL14EP, ATAD5, ATP5F1C, ATP5PB, ATP5PF, ATP5PO, ATP6V1E1, ATP6V1F, ATP6V1G1, ATP8B4, ATP9A, AURKB, B3GALNT1, BAALC, BCAS1, BCAT1, BLM, BLOC1S5, BLVRA, BMERB1, BORA, BRIP1, BRK1, BUB1, C11orf58, C18orf21, C1QL3, C1R, C5orf22, C6orf163, C9orf85, CAB39L, CADM1, CALHM2, CCDC122, CCDC25, CCDC28A, CCDC51, CCDC80, CCNA1, CCNB1IP1, CD151, CD34, CD36, CD63, CD80, CDC123, CDC45, CDK1, CDK14, CDYL2, CENPA, CENPE, CENPU, CEP15, CEP20, CEP295, CEP55, CETN3, CFH, CHAF1B, CHCHD5, CHEK1, CHMP2A, CHN1, CIAO2A, CIAPIN1, CIRSR, CKAP2L, CLEC12A, CLIC1, CNR2, CNTLN, COA3, COA6, COL4A5, COMMD2, COMMD4, COMMD8, COMMD9, COPS9, COPZ1, COX17, COX4I1, COX6B1, COX6C, COX7A2, COX7B, COXFA4, CPA3, CREB3L2, CSF2RA, CSF2RB, CSF3R, CST7, CSTA, CTBP2, CTIF, CTLA4, CTSC, CTSG, CTSW, CXCL8, CYBRD1, CYP3A5, CYP4F12, DAD1, DAPK1, DAPP1, DCLRE1A, DCLRE1C, DCPS, DCTPP1, DDX3Y, DDX43, DERL2, DLGAP5, DMD, DNAJC8, DOCK1, DPY30, DRG1, DSN1, DTHD1, DUS4L-BCAP29, DYNC1I2, DYNLRB1, DYRK4, E2F8, EAPP, ECM2, ECT2, EDDM13, EDEM2, EEF1E1, EGFL7, EIF1AY, ELANE, ELF1, ELMO2, EPB41L4A, EPGN, EPHX4, ERAP2, ERG, ERH, ESCO2, ESD, ESF1, ETV7, F13A1, FAH, FAM124B, FAM162A, FAM24B, FANCL, FANK1, FASTKD3, FBXO6, FCGR2C, FCHO2, FERRY3, FES, FGFBP2, FLT3, FMN1, FSAF1, FUNDC1, GAB1, GAS7, GATA6, GEMIN2, GEMIN6, GET3, GGCT, GLO1, GMFG, GNLY, GOLGA7, GOLIM4, GORAB, GPATCH1, GPR141, GRAMD1C, GREB1L, GREM2, GSN, GTF2H5, GTSE1, GTSF1, GZMB, GZMH, H2AC14, HAUS1, HAUS6, HBD, HCAR2, HDAC9, HDC, HHLA2, HJURP, HLA-DQA1, HMGB3, HMGCL, HMGXB4, HNRNPUL2, HOPX, HOXB5, HOXB7, HPGD, HSD17B13, IBTK, ICA1, IER3IP1, IFI27L2, IGSF10, IL18, IL18RAP, IL5RA, IMMP1L, ING3, INTS12, IRAK3, IRF5, ITGAE, JKAMP, KCNAB1, KCNJ13, KDM5D, KIF15, KIF20B, KIN, KIR2DL1, KIR2DL3, KIT, KLRF1, KNL1, KNSTRN, KYNU, LAIR2, LAMTOR2, LARP7, LAT2, LDAF1, LHFPL2, LIPT1, LMO2, LOC102724594, LRR1, LRRK1, LSM5, LTBR, LYG1, LYN, LYZ, MAD2L1BP, MAMDC2, MAP3K20, MCM10, MDH1, MEA1, MED8, MEF2C, MEIS1, MELK, METTL18, METTL5, MGST1, MGST2, MGST3, MILR1, MITD1, MITF, MNAT1, MPO, MR1, MRPL10, MRPL13, MRPL15, MRPL21, MRPL22, MRPL27, MRPL36, MRPL48, MRPS10, MRPS18B, MRPS23, MSRB3, MT-ND6, MTFR2, MTIF2, MTRES1, MYO5C, MYO7A, NAALADL1, NCAM1, NCAPH, NCF4, NDC80, NDUFA8, NDUFA9, NDUFAF1, NDUFAF5, NDUFB3, NDUFB7, NDUFB9, NEDD8, NEK2, NEK3, NEK6, NEXN, NFE2, NINJ2, NME8, NPC2, NPM2, NRM, NSL1, NSRP1, NSUN3, NUCKS1, NUDT2, NUF2, NUP37, OAZ2, OSTC, PAK6, PARP14, PARP2, PARPBP, PARVB, PBK, PCLAF, PDCD10, PDGFD, PDGFRB, PDLIM1, PEX11B, PFDN1, PFDN4, PHEX, PIGBOS1, PLD1, PLEK, PLEKHH1, PLOD1, PLSCR1, PLTP, PLXDC2, POC5, POLD3, POLE2, POPDC2, PPP1R8, PPP2R2B, PRDX3, PRR14L, PSENEN, PSMA3, PSMB1, PSMB3, PSMB6, PSMC2, PSMD10, PSMG2, PTPN12, PTRH2, PYGL, PYHIN1, R3HCC1, RAB25, RAB34, RAB38, RAD51AP1, RASSF4, RBX1, RCBTB2, RFC4, RFC5, RFX8, RGS18, RGS9, RHNO1, RIPOR3, RNASE6, RNF13, RNF135, RNF14, RNF20, RPA2, RPL26L1, RPL39L, RPL9, RPP30, RPP38, RPS4Y1, RRM2, RTKN2, RTP4, S100A16, S100A4, SCD5, SDHC, SEC11C, SEC61B, SEC61G, SEM1, SERPINB6, SERPING1, SETBP1, SF3B6, SGO1, SH3RF1, SHCBP1, SKA1, SKA3, SKAP2, SLAMF7, SLC1A7, SLC22A15, SLC2A5, SLC35G2, SLC7A7, SLF1, SLU7, SMAD5, SNRPC, SNRPD1, SNRPE, SNRPF, SNX12, SPAG7, SPARC, SPECC1, SPRYD7, SREK1IP1, SRP9, STOM, STX12, SVBP, SYCP2, SYK, TAF12, TAFA1, TATDN3, TBCA, TBK1, TCEAL8, TEFM, TFPI, TGDS, TIMM9, TIPIN, TLR1, TLR6, TM4SF1, TMEM209, TMEM216, TMEM242, TMEM59, TMEM60, TNIP3, TNNC2, TNS3, TOMM7, TPO, TPRG1, TPRKB, TPSAB1, TPX2, TRAFD1, TRIM13, TRIM59, TRIM68, TRIP4, TROAP, TSG101, TTC1, TTC38, TTF1, TTK, TUBB6, TWNK, TXN, TXNDC9, TYROBP, UBE2V2, UNG, UQCR10, USP9Y, UTP3, UTY, VAMP8, VANGL1, VPS25, VRK1, VWA7, WARS1, WASHC3, WBP4, XRCC2, YAE1, YEATS4, YIPF1, ZBP1, ZBTB38, ZBTB41, ZC3H12C, ZCRB1, ZEB2, ZFY, ZMAT5, ZMYM1, ZNF100, ZNF217, ZNF253, ZNF257, ZNF28, ZNF35, ZNF480, ZNF486, ZNF518A, ZNF521, ZNF532, ZNF85, ZNF888, ZNG1F, ZSCAN5A, ZSCAN9

Column: 41375_2024_2387_MOESM7_ESM.xlsx-Supplementary_Table_3-Unnamed_3
Genes (641): ABTB2, ABTB3, ACAA1, ACHE, ADAMTS10, ADAMTS13, ADARB1, ADAT3, ADCK2, ADM, ADM2, AGAP3, AK5, AKAP17A, ALKBH5, AMIGO1, AMPD2, ANGPTL6, ANKH, ANKRD24, ANKRD37, ANKRD50, AP5B1, APBB3, ARC, ARG2, ARHGAP31, ARHGAP9, ARHGEF1, ARHGEF39, ARL4C, ARL4D, ARRDC2, ASB6, ATAD3A, ATAD3B, ATG9B, ATP1B2, ATP1B3, AVPI1, AXL, B3GALT6, B4GALT1, BAG3, BAIAP2, BAMBI, BCL3, BCL9L, BICDL1, BIRC2, BTBD19, BTBD6, BTG1, BTG2, C17orf107, C17orf67, C1orf198, C1orf56, C2CD2L, C2CD4D, C2orf92, C4orf33, C8orf82, C9orf40, CACNA1F, CACNA1H, CACYBP, CAPN5, CARMIL2, CCDC117, CCL20, CCNE1, CD109, CD44, CD55, CD6, CDC34, CDC50B, CDH24, CDK13, CDKN1A, CENPK, CERK, CERS6, CHAC1, CHKA, CHML, CHORDC1, CHPF, CHRNE, CHST2, CHTF18, CITED4, CKAP4, CKB, CLN8, CNKSR2, CNN3, COL11A2, COL18A1, COL1A1, COQ10A, CPEB2, CRISPLD2, CSF1, CSNK1G2, CSRNP1, CXADR, CXCL16, CYP2U1, CYP4V2, CYP51A1, CYSTM1, DAGLB, DBH, DBNDD2, DBP, DCBLD2, DDIT4, DDR1, DDX51, DEDD2, DEPDC7, DGKD, DIPK2A, DIXDC1, DLGAP3, DLX2, DNAJA4, DNAJB1, DOK2, DOK4, DONSON, DSEL, DUS1L, DUSP1, DUSP2, DUSP28, DVL1, DVL2, DYNLL2, DYNLT4, DYRK3, EEIG1, EEIG2, EFEMP2, EGLN1, EGR3, EGR4, EHD1, EHD4, EIF4A3, ELL, ELL2, ELOVL4, ELOVL5, EMD, ENDOG, EOLA1, EPHB6, ERFL, ERRFI1, ERVH48-1, ESPN, ESYT2, EXT1, FAM110A, FAM117B, FAM149A, FAM193B, FAM222A, FASN, FBRSL1, FBXL14, FBXL22, FBXO33, FGD6, FGFBP3, FGFR1, FGFRL1, FKBP4, FLT1, FNDC4, FOXJ1, FRAT1, FRAT2, FXR2, FZD5, FZD7, GADD45A, GADD45B, GADD45G, GALNT12, GALR2, GCH1, GCK, GCOM1, GEM, GIPC3, GIPR, GIT1, GJB6, GLA, GMCL1, GNA11, GNL1, GORASP1, GPC2, GPR132, GPR150, GPR157, GPR35, GPRASP1, GPRASP2, GPRC5A, GRAMD1A, GRHL1, GRK2, GTPBP1, H2AX, H2BC26, HBEGF, HDAC5, HES4, HGSNAT, HNRNPAB, HNRNPU, HOMER1, HPCAL4, HSP90AA1, HSP90AB1, HSPA1A, HSPA1B, HSPA1L, HSPA2, HSPA6, HSPA8, HSPB1, HSPD1, HSPE1, HSPH1, ID3, IDUA, IER2, IER5, IER5L, IFRD1, IL17RB, IL17RC, IL4I1, ING2, INPP5A, INSIG1, IPMK, IRF2BPL, IRF6, IRS2, ITGA5, ITPKB, ITPKC, ITPRIP, IVNS1ABP, JAM3, JUN, JUNB, JUND, KCNA3, KCNC4, KCNK6, KCNMB4, KCNN4, KCTD11, KCTD12, KDM4B, KDM6B, KDM7A, KIAA1958, KISS1R, KLF10, KLF11, KLF13, KLF16, KLF2, KLF5, KLHL17, KLHL21, KLHL25, KLHL29, KLHL6, KMT5C, KRT18, LAMA3, LAT, LAYN, LDB1, LFNG, LGMN, LIF, LIME1, LINGO3, LMNA, LMNB2, LMTK3, LRRC8A, LRRFIP1, LTBP3, LYPD3, MADCAM1, MAFF, MAFK, MAGEF1, MAGIX, MAN1A1, MAN1C1, MAP1A, MAP2K1, MAP2K3, MAP3K11, MAP3K21, MAP7D1, MAPRE3, MARCHF3, MARCKSL1, MATCAP2, MAZ, MCL1, MED26, MEGF6, MFSD12, MIDN, MISP3, MKNK2, MLXIP, MMP9, MORC4, MPZL2, MTA1, MTFP1, MTHFD1L, MXD4, MXRA8, MYZAP, N4BP3, NACAD, NAF1, NCKAP5L, NDRG4, NECTIN1, NECTIN3, NEFM, NETO2, NFATC1, NFKB1, NFKBID, NIM1K, NKD1, NKRF, NKX3-1, NMB, NOCT, NOG, NOTCH4, NPPC, NR4A1, NR4A2, NR4A3, NRARP, NRIP3, NRL, NSMCE3, NTN4, NTN5, NUAK2, NUDT11, NUDT4, NXF1, OTUD7A, OTULIN, OXSR1, OXT, PAF1, PANX1, PAQR3, PATZ1, PCBP3, PCSK1N, PCSK5, PDE7A, PDXK, PEA15, PGF, PGP, PHF13, PHLDA2, PHLDB1, PHLDB3, PHOSPHO1, PI4K2A, PIM3, PINK1, PITPNC1, PITPNM2, PKIA, PLAUR, PLCL2, PLEC, PLEKHB2, PLEKHF1, PLEKHG5, PLK2, PLK3, PMEPA1, PNMA1, PNP, PNPLA2, PNPLA7, POLRMT, POU3F1, PPM1D, PPP1R13B, PPP1R35, PPP2R3B, PPT2, PRKCI, PRKCZ, PRMT9, PRRT1, PTGIR, PTP4A1, PTPRS, PURB, PUSL1, PWWP3A, PYGO2, RAB11FIP3, RAB15, RAB43, RAI1, RAI2, RALGAPA1, RARA, RASD1, RASL11A, RBFOX3, RBKS, RBM14, RBM15B, RBM20, RBM38, RBP5, RCOR1, RELT, REPIN1, RGCC, RGMB, RGS16, RHOF, RILPL2, RIN1, RIPK4, RND1, RNF144A, RNF215, RNF227, ROBO1, RRAD, RTN4RL1, S1PR2, SACK1F, SACK1G, SBK1, SC5D, SCARF2, SCD, SDF4, SDR42E2, SEC14L2, SECTM1, SEMA4B, SEMA7A, SERPINB9, SERPINE1, SERPINE2, SERPINH1, SERTAD1, SFRP5, SGK1, SGPP1, SH2B2, SH2D3A, SH3RF3, SHB, SHISA2, SIK1, SIK2, SIK3, SIPA1, SIRT1, SKI, SLBP, SLC10A3, SLC12A2, SLC16A1, SLC16A10, SLC16A13, SLC16A3, SLC19A2, SLC1A5, SLC22A17, SLC22A31, SLC25A25, SLC25A33, SLC26A1, SLC29A2, SLC2A4RG, SLC30A1, SLC35E1, SLC35E4, SLC39A8, SLC41A1, SLC5A3, SLC6A8, SLC7A5, SMAD7, SMARCA1, SMPD1, SMPD2, SMTN, SNAI1, SNX25, SNX32, SOCS1, SOCS3, SOWAHC, SOX12, SOX8, SPAG4, SPATA2L, SPEG, SPHK1, SPIRE2, SPSB1, SREBF1, ST3GAL5, ST6GALNAC6, STARD10, STARD4, STIP1, STK11, STK40, SUN2, TAF6L, TAMALIN, TBXA2R, TCF3, TEDC1, TESK1, TEX54, TGFB1, TGIF2, THAP2, TIPE1, TLE1, TLE2, TLNRD1, TMEM120B, TMEM121, TMEM165, TMEM170B, TMEM238, TMEM259, TMEM52, TMEM88, TMUB1, TNFAIP3, TNFRSF1B, TNFSF14, TNFSF9, TOB2, TP53INP2, TPCN1, TPGS1, TPST1, TRABD2A, TRAP1, TRAPPC14, TRIM28, TRIM3, TRIM39, TRIP10, TSC22D2, TSPAN33, TSPYL4, TUBA4A, TUBA4B, TUBB2A, TUBB2B, TUBB4A, TUBB4B, TUFT1, UAP1, UAP1L1, UBE2D1, UBE2O, UBE2S, UBTD1, ULBP3, USP2, USP27X, USP35, VASN, VIPR1, WDR45B, WDR47, WHRN, WNT1, WNT11, WNT7A, YPEL2, ZBTB22, ZBTB4, ZBTB7A, ZC3H12D, ZFAND5, ZFP36, ZFP36L2, ZFP69, ZFPM1, ZHX2, ZNF165, ZNF219, ZNF296, ZNF316, ZNF444, ZNF703, ZNF853, ZNF891, ZSCAN31, ZSWIM6, ZXDB, ZXDC

Column: 41375_2024_2387_MOESM7_ESM.xlsx-Supplementary_Table_3-Unnamed_6
Genes (364): ABCA1, ACOT9, ACTN3, ADCY4, ANAPC10, ANAPC11, APOBEC2, APOL4, APOM, ARHGAP24, ARHGAP8, ATAD5, ATP6V1E1, ATP6V1F, ATP8B4, ATP9A, AURKB, AURKC, AZU1, BCAS1, BCAT1, BCL2L14, BCL6, BIRC5, BLM, BLVRA, BMERB1, BORA, BRIP1, BUB1, BUB1B, C11orf98, C18orf21, C1R, C1S, CABP7, CATSPER3, CAV2, CCDC116, CCDC28A, CCDC80, CCL5, CCNA1, CD33, CD48, CD80, CDC123, CDC45, CDK1, CDK7, CDKN2A, CDYL2, CENPA, CENPU, CEP15, CEP55, CFAP20, CH25H, CHAF1B, CHCHD5, CHEK1, CHN1, CIRSR, CKAP2L, CLEC12A, CMBL, CNDP1, CNTLN, COA6, COCH, COX4I1, CP, CPA3, CPNE7, CPXM1, CRCP, CSF3R, CTSG, CYP4F12, CYTL1, DAPK1, DDAH1, DDX11, DDX3Y, DDX43, DENND10, DEPDC1, DERL2, DIAPH3, DLG3, DLGAP5, DNAH8, DRC11L, DSN1, DTNA, E2F8, EAPP, EBI3, ECM2, EDEM2, EIF1AY, ELANE, ELF1, ELMO2, EPGN, ERG, ERH, ESCO2, ETV7, F13A1, FAIM2, FAM24B, FANCL, FBXO6, FERRY3, FES, FLT3, GAS2L3, GATA1, GATA6, GBP5, GNB4, GNLY, GNMT, GOLGA7, GORAB, GPR141, GRAMD1C, GREM2, GTSE1, GUCY1A1, H1-0, H1-4, H2AC14, H2AC20, H4C8, HACD1, HAUS6, HBA1, HBA2, HBB, HCAR2, HDAC9, HDC, HGF, HJURP, HLA-DMA, HLA-DQA1, HLA-DQB1, HLA-DRB5, HLA-G, HLF, HMGB2, HMGB3, HNMT, HOXB5, HOXB7, HPGD, HSH2D, HSPA14, IFI16, IFI44, IFIT1, IFIT2, IFIT3, IGF2BP2, IGSF10, IL15, IL5RA, ING3, IRAK3, ITGAE, KCNK17, KDM5D, KIF15, KIF18B, KIF4A, KIR2DL1, KLRB1, KNL1, KYNU, LAMA2, LAMTOR2, LARP7, LDAF1, LOC102724594, LPCAT2, LRRC32, LYAR, LYZ, MAD2L1BP, MAD2L2, MAP9, MCEE, MCEMP1, MCM10, MCOLN2, MCTP1, MED8, MEIS1, MELK, MET, MGAM, MGST1, MGST2, MKRN2OS, MPO, MRPL10, MRPL22, MSRB3, MTFR2, MYO5C, MZT1, NCAPH, NCOA7, NDC80, NDUFA8, NDUFA9, NDUFAF5, NDUFB3, NEDD9, NEK2, NFE2, NPC2, NSUN7, OR2AK2, OSTC, OTUB2, PAK6, PARPBP, PARVB, PCDHGA12, PCLAF, PDGFRB, PHEX, PIK3R1, PKHD1L1, PKMYT1, PLA1A, PLAAT2, PLCG2, PLD1, PLEKHH1, PLEKHS1, PLPP2, POC5, POLD3, POLE2, POLR2I, PPIB, PRDM1, PROM1, PRRG4, PSMB8, PSMD10, PSMG2, PYHIN1, R3HCC1, RAB38, RAD51AP1, RBX1, RFC4, RGPD1, RGPD4, RHBDL1, RHEX, RHNO1, RIPOR3, RNASE3, RPL26L1, RPL39L, RPS4Y1, RRM2, RTKN2, RTP4, S100A16, SBSPON, SCHIP1, SCIMP, SEC11C, SEC61B, SEC61G, SELE, SELENBP1, SERPING1, SHCBP1, SHTN1, SIGLEC12, SKA1, SKA3, SLC2A14, SLC2A5, SLC35G5, SLC51A, SLC7A7, SLCO5A1, SLF1, SNRPC, SNRPD1, SP140, SPARC, SREK1IP1, ST3GAL4, ST7, STK33, STOM, STON2, SULF2, SVBP, SYCP2, SYCP3, TENM1, TERB1, TEX38, TFEC, TFPI, THRB, THUMPD2, TK1, TLR1, TMEM178B, TMEM191B, TMEM242, TMEM60, TMPRSS11E, TNFAIP6, TNFRSF19, TNFSF10, TNNC2, TOMM7, TPRG1, TPX2, TRAFD1, TRIM21, TRIM59, TSG101, TTC9B, TTF1, TTK, TUBB6, TXN, UGGT2, USP46, USP9Y, UTY, VRK1, WDFY3, WWTR1, XCL2, YEATS4, YIPF1, ZBP1, ZBTB49, ZCRB1, ZEB2, ZFY, ZNF100, ZNF215, ZNF217, ZNF521, ZNF532, ZNF79, ZNF85, ZSCAN5A

Column: 41375_2024_2387_MOESM7_ESM.xlsx-Supplementary_Table_3-Unnamed_9
Genes (390): ACAA1, ACHE, ADAMTS13, ADAMTS6, ADAT3, ADCK2, ADM2, AEBP1, AGAP3, AK5, AKAP17A, AMIGO1, ANKRD24, ANKRD37, AP5B1, APBB3, ARC, ARG2, ARHGAP31, ARHGAP9, ARHGEF2, ARRDC2, ATP1B3, B3GALT6, B4GALT1, BAG3, BAIAP2, BCL9L, BICDL1, BMP2K, BOP1, BTBD6, C17orf107, C17orf67, C1orf115, C1orf198, C1orf56, C2CD2L, C2orf92, C8orf82, CACHD1, CACNA1H, CACYBP, CALCB, CAPN5, CAVIN1, CBARP, CCDC106, CCDC121, CCDC28B, CCL20, CCNE1, CD55, CDC50B, CDH24, CENPK, CERS6, CGN, CHKA, CHML, CHRNE, CITED4, CKAP4, CLCN3, CLN8, CMSS1, CNKSR2, CNN3, COXFA4L3, CPEB2, CRISPLD2, CSF1, CTSV, CYP4V2, DBH, DBNDD2, DCBLD2, DDR1, DENND5A, DGCR6, DIXDC1, DLX2, DNAH6, DNAJA4, DSEL, DUSP2, DYNLL2, DYNLT4, DYRK3, EEIG2, ELOVL5, EML5, ENDOG, EPHB6, EPOP, ERVH48-1, ESYT2, EXOC3L1, EXT1, FAM149A, FAM184A, FAM222A, FBXL14, FBXL22, FIGNL2, FILIP1L, FIZ1, FKBP4, FLT1, FNDC4, FRAT1, FZD1, FZD5, GALNT12, GCH1, GCK, GCOM1, GEM, GIPC3, GNA11, GNAT1, GNG8, GNL1, GPC2, GPR132, GPR157, GPR35, GPRASP2, GPRC5B, GTPBP1, HDAC5, HES1, HOMER1, HPCAL1, HSP90AA1, HSP90AB1, HSPA1A, HSPA1B, HSPA1L, HSPA2, HSPA6, HSPA8, HSPB1, HSPD1, HSPE1, HSPH1, IDUA, IER5, IER5L, IL17RB, IL17RC, ILK, INPP4A, INSIG1, IRF2BPL, IRF6, ITGA1, ITGA5, ITPKB, ITPRIP, JAM3, KBTBD11, KCNA3, KCNC4, KCNG3, KCNK6, KCNN4, KCTD11, KDM4B, KDM6B, KHDRBS3, KIAA1958, KISS1R, KLF16, KLF2, KLHL21, KLHL25, KLHL29, KLHL6, KRT18, LAMA3, LAT, LFNG, LGMN, LGR4, LIME1, LINGO3, LMNB2, LPAR2, LRRN1, LTBP3, LYPD3, MADCAM1, MAFA, MAFF, MANSC1, MAP2K1, MAP2K3, MAP3K21, MAP7D1, MAZ, MFAP3L, MFSD12, MIDN, MLXIP, MOCS1, MORC4, MPZL2, MTHFD1L, MXRA8, MYOM2, MYORG, MYZAP, N4BP3, NACAD, NAF1, NANOS1, NCKAP5L, NCR3LG1, NECTIN1, NECTIN3, NEMP1, NHERF2, NKD1, NKRF, NKX3-1, NOCT, NR4A1, NRARP, NTN4, NUDT4, OPN3, OTUD7A, OTULIN, OXSR1, OXT, PAQR3, PCBP1, PCBP3, PDE7A, PDXK, PEA15, PGF, PHF13, PHLDB1, PHLDB3, PIM3, PITPNC1, PITPNM2, PKIA, PLCL2, PLEC, PLEKHB2, PLEKHF1, PLK3, PLXNA3, PMEPA1, PNP, PPP1R13B, PPP2R3B, PPT2, PRKCD, PRKCI, PRMT9, PRRT1, PRRT4, PRX, PTP4A1, PTPRS, PUS7, PWWP3A, RAB15, RAI2, RALGAPA1, RARA, RASD1, RASL11A, RASSF2, RASSF3, RBM15B, RBP5, RCCD1, RCN3, RHOF, RILPL2, RNF144A, RNF227, ROBO1, RRAD, RTL8C, RTN4RL1, RUNDC3B, SACK1F, SACK1G, SALL2, SC5D, SCD, SDF4, SECTM1, SEMA4B, SEMA4F, SERPINE2, SERPINH1, SH3RF3, SHB, SIK1, SIK2, SIK3, SIPA1, SKI, SLC10A3, SLC12A2, SLC16A1, SLC16A10, SLC16A3, SLC1A5, SLC22A17, SLC22A31, SLC26A1, SLC29A2, SLC35E4, SLC39A14, SLC39A8, SLC5A3, SLC71A2, SLC7A5, SMARCA1, SMIM10L2B, SMPD1, SMPD2, SOCS3, SOX12, SOX8, SPAG4, SPEG, SPHK1, SPIRE2, SPSB3, SRPK3, ST3GAL2, STARD10, STIP1, STK40, STX1B, SUN2, TAMALIN, TBXA2R, TESK1, TGIF2, TLE1, TLE2, TMEM120B, TMEM52, TMEM88, TMOD2, TNFSF14, TRAP1, TRAPPC14, TRIM3, TRIM39, TRIM44, TRIP10, TSC22D2, TUBA4B, TUBB2A, TUBB2B, TUBB4A, TXNRD3, UAP1L1, UBE2O, UBE2QL1, UBE2S, UBTD1, UNC5B, USP27X, VSIG8, WDR45B, WNT1, WNT11, ZBTB4, ZDHHC23, ZFHX2, ZFP69, ZHX2, ZMYND15, ZNF165, ZNF296, ZNF316, ZNF879, ZSWIM6

Column: 41375_2024_2387_MOESM8_ESM.xlsx-Supplementary_Table_5-Supplementary_Table_5_-_DEGs_in_RL_T_cells_vs_ID
Genes (145): ABCB4, ADM, ADRA2B, ARC, ARHGAP8, ARSI, ASTL, ATP1B2, AXDND1, AZU1, B3GNT7, BAMBI, BCL6B, BIK, BNIPL, BST1, CA2, CCDC184, CCIN, CCL20, CCNA1, CCNO, CDH1, CDKN1A, CEBPD, CELA2B, CHIT1, CNDP1, CPLX1, CRABP2, CSRNP1, CTSG, CXCL16, CYP2S1, DDAH1, DHH, DNAJB1, DPYSL4, DSCAML1, DUSP2, DUSP4, EFNB2, EGR3, EGR4, EIF4A3, ELANE, ELF3, ENDOG, EPAS1, EPOR, FAM222A, FNDC7, FOXJ1, G0S2, GADD45B, GEM, GGT5, GLTPD2, GPR137C, GPRC5C, H1-0, H1-10, H2BC11, H2BC26, H2BC5, H3C3, HAPLN2, HBA2, HBEGF, HMX3, HSPA1A, HSPA2, HSPH1, IER5, IGSF11, INHBC, ITGAD, JAKMIP3, JUND, KCNB1, KCND3, KCNJ10, KLHDC9, KMT5C, LGI4, LMNA, LPCAT2, MAFA, MAFB, MAP1A, MAP6D1, MCEMP1, MLF1, MYO1E, NCS1, NR4A1, NRIP3, NSUN7, OTUB2, PCDH9, PIM3, PLVAP, PNCK, POU3F1, PPARG, PRTFDC1, PRTN3, PTGS2, RAC3, RAP1GAP, RASD1, RASD2, RGCC, RRAD, SCARF2, SDCBP2, SDS, SERPINE1, SERPING1, SERTAD1, SLC1A2, SLC43A2, SNAI1, SOCS3, SPRY4, SPTBN2, STX11, SYNGR3, TAMALIN, THRB, TINCR, TNFRSF11A, TNFRSF19, TOX2, TP53INP2, TP73, TRIM36, TRIM72, TSPAN13, TULP2, USP2, USP35, VASN, ZNF367, ZYG11A

Column: 41375_2024_2387_MOESM8_ESM.xlsx-Supplementary_Table_5-Unnamed_3
Genes (77): ACP7, ACTG2, ADGRB1, ANKRD55, ANXA4, ATG4C, CARD6, CCDC73, CCNB3, CD9, CDC42BPA, CDK14, CDK18, COL5A1, COL5A3, CPS1, CXCR2, CYBRD1, CYP7B1, DOCK1, DYSF, ENPP5, EVC, FCGR3B, FCRL2, FMO4, FMO5, GAS7, GATM, GPC3, GPR141, GSTM5, GUCY1B1, IL33R, ILDR2, ITGA10, KCP, KLRF1, LILRB1, LPIN3, LRFN2, LRRTM2, MANSC1, MERTK, METAP1D, MMRN1, MYOM2, NCAM1, NME8, OPLAH, PCDHGA4, PGBD2, PRCD, RASSF4, RASSF6, SCD5, SEPTIN10, SERPINI1, SKAP2, SLAMF8, SLC1A7, SPATA31H1, ST6GALNAC3, SULT1B1, TEX52, THNSL1, TLE6, TMEM182, TMTC2, TNFRSF13B, TREML2, TSPAN7, TYROBP, WDR17, ZKSCAN3, ZNF613, ZSCAN9

Column: 41375_2024_2387_MOESM10_ESM.docx-3-SYMBOL
Genes (13): BATF, BCL6, EOMES, FOXO1, ID3, IRF1, IRF4, NR4A1, NR4A2, TBX21, TCF7, TOX, TOX2
